Paper: PMC12901148
Gene lists read by software from the paper's tables and supplementary files (Rummagene). Names were converted to human gene symbols, whatever the organism studied; row order is not kept.

Column: 41389_2026_Article_599.nxml-Table_1-Gene; 41389_2026_599_MOESM2_ESM.xlsx-Supplementary_Table_3-Supplementary_Table_S3_Gene_panel_description; 41389_2026_599_MOESM2_ESM.xlsx-Supplementary_Table_9-Unnamed_10; 41389_2026_599_MOESM2_ESM.xlsx-Supplementary_Table_10-Supplementary_Table_S10_OncoKB_variant_pathogenicity_description
Genes (20): PIK3CA CCND2 SMAD2 NRAS BRAF EGFR TP53 POLE CTNNB1 PTEN ARID1A SMAD4 JAK1 MDM2 KRAS ERBB2 APC NF1 FBXW7 MYC

Column: 41389_2026_599_MOESM2_ESM.xlsx-Supplementary_Table_11-Unnamed_4
Genes (10): SMAD2 BRAF TP53 ARID1A APC CTNNB1 KRAS NF1 PIK3CA SMAD4

Column: 41389_2026_599_MOESM2_ESM.xlsx-Supplementary_Table_13-Unnamed_2; 41389_2026_599_MOESM2_ESM.xlsx-Supplementary_Table_14-Unnamed_6
Genes (19): NF1 FBXW7 MDM2 CTNNB1 NRAS SMAD2 ARID1A KRAS ERBB2 TP53 CCND2 BRAF SMAD4 MYC JAK1 PIK3CA APC EGFR PTEN
